Gene lists read by software from the paper's tables and supplementary files (Rummagene). Names were converted to human gene symbols, whatever the organism studied; row order is not kept.

Genes (5): F10 F7 F9 F8 F11
Column: sensors-21-00353.nxml--Case
Caption: **Table 5**  Simulation cases of the lab-scale anchorage zone for impedance monitoringF (kN)F1 → F6F7F8F9F10F11

Paper: PMC7825739
